Paper: PMC10296584
Source: Rummagene, which extracts columns of genes from supplementary tables. Genes are given as human symbols even where the study used another organism, and not in the table's order.

Column: cancers-15-03067.pdf-2-Gene
Genes (8): S100A8, CHI3L1, QPCT, ST3GAL6, NQO1, EPHX1, CST3, OSBPL3
